Paper: PMC11933697 (part 2 of 2)
Source: Rummagene, which extracts columns of genes from supplementary tables. Genes are given as human symbols even where the study used another organism, and not in the table's order.

Column: 41467_2025_58216_MOESM8_ESM.xlsx-SD6_ATF3_EV_NS1-SYMBOL
Genes (1242): ABAT ABCA2 ABCA5 ABCC3 ABCC5 ABCG1 ACAP3 ACAT2 ACCS ACE2 ACHE ACOT7 ACP2 ACSL1 ACSL3 ACSL5 ACSS2 ADAD2 ADAMTS13 ADAMTS14 ADAMTSL3 ADAP1 ADAR ADGRE5 ADGRL1 ADM ADM2 ADRB2 AEN AGAP4 AGBL2 AGR2 AIDA AIM2 AK9 AKAP6 ALDOA ALPP ALS2CL AMPH ANGPTL4 ANKFN1 ANKFY1 ANKRD1 ANKRD18A ANKRD22 ANKRD35 ANKRD36 ANKRD36B ANO8 ANO9 ANXA3 APOBEC3A APOBEC3G APOL2 APOL3 APOL6 AQP5 AQP7 AREG ARG2 ARGLU1 ARHGAP33 ARHGEF33 ARID5A ARL10 ARL14 ARL4D ARL5B ARMH1 ARVCF ASB2 ASB9 ASIC1 ASIC3 ASPDH ASPG ATAT1 ATF3 ATF4 ATF5 ATG16L2 ATP10A ATP2A1 ATP6V1C2 B3GNT2 BAMBI BARX1 BATF BATF2 BBS1 BCAS1 BCL2A1 BCL2L13 BCL2L14 BCL7B BID BIRC3 BIRC5 BIVM BMF BMP2 BMP3 BRCA2 BRICD5 BRIP1 BSN BTC BTN3A1 BTN3A3 C1GALT1 C1GALT1C1 C1QTNF6 C1QTNF8 C1R C2CD4A C2orf92 C3orf38 C4orf54 C5AR1 C5orf63 C6orf62 CACNA1A CACNA1D CACNA1I CACNB3 CAD CALM2 CALR CAPG CAPN3 CAPRIN2 CAPS2 CAPZA2 CARD11 CARD19 CARD6 CARD9 CARNS1 CASP1 CASP10 CASP4 CASP7 CASP8 CASTOR2 CATSPER2 CAVIN3 CBX2 CBX7 CCBE1 CCDC136 CCDC154 CCDC180 CCDC187 CCDC57 CCDC93 CCDC9B CCL20 CCL5 CCNA1 CCND3 CCNL2 CCNYL1 CCR1 CCR7 CD160 CD274 CD320 CD37 CD38 CD40 CD47 CD55 CD83 CDA CDC14A CDC6 CDHR4 CDHR5 CDK5RAP3 CDKN1A CEACAM1 CEMIP CEP126 CEP290 CEP68 CES4A CFAP100 CFAP157 CFAP43 CFAP44 CFAP65 CFAP70 CFH CGAS CGB7 CHAD CHMP5 CHRNA1 CHST12 CHST9 CHTF18 CKAP4 CKS1B CLASRP CLCF1 CLDN14 CLDN15 CLEC2B CLEC7A CLIC4 CLMP CLN8 CLTB CMPK2 CMTM4 CMTR1 CMYA5 CNIH1 CNP CNTNAP2 COL27A1 COL28A1 COL5A3 COL8A1 CORO1A COX6B2 CPA6 CPS1 CRACD CRACR2B CRAMP1 CROCC CROCC2 CRTC1 CSAD CSF1 CSF2 CSF3 CSRNP1 CSTB CTSC CTTNBP2 CX3CL1 CXCL11 CXCL17 CXCL3 CXCL5 CXCL8 CXCL9 CYB5R5 CYP20A1 CYP2C9 CYP2D6 CYP2J2 CYP51A1 D2HGDH DAGLA DAPK2 DAPL1 DBNDD2 DCBLD1 DCLK3 DCST2 DDX39B DDX60 DDX60L DEFB1 DEGS1 DENND1B DHCR7 DHX58 DKK1 DLEC1 DMD DMPK DNAAF1 DNAH1 DNAH10 DNAH2 DNAH6 DNAH7 DNAJA1 DNAJB1 DNAJB11 DNASE1 DNHD1 DOC2A DOC2B DRAP1 DRC3 DTHD1 DUOX2 DUSP2 DUSP6 DYNC2H1 DZIP1L DZIP3 EBI3 ECHDC2 ECT2L EDDM13 EDN1 EDNRA EFCC1 EFHC1 EGFL7 EGLN2 EGR1 EHD1 EHD4 EIF2AK2 EIF2S2 EIF4A1 EIF4E3 EIF5A EIF6 ELMOD1 ELN ELOC ELOVL5 ELOVL6 ELOVL7 EMC7 EME2 EML6 EMP3 ENC1 ENDOD1 ENGASE EPCAM EPGN EPSTI1 ERAP2 EREG ERH ERICH3 ERP44 ESM1 ESPN ETV5 ETV7 EXD3 EXOC3L1 EXT1 EZH1 F2RL1 FADS2 FAM135A FAM13C FAM167B FAM193B FAM227A FAM241A FAM89A FAS FBRSL1 FBXL16 FBXL20 FBXW10 FDFT1 FDPS FER1L5 FERMT1 FGD2 FGF17 FGF2 FGFBP1 FHL2 FITM2 FKBP5 FLOT1 FLRT1 FLT1 FMO4 FNDC11 FNDC3A FOS FOSL1 FOXA2 FOXO3B FOXO4 FRAT1 FRMD3 FSD2 FXYD5 FYTTD1 GABARAP GABBR1 GABPB2 GABRE GAN GARS1 GATD1 GBP1 GBP2 GBP3 GCA GCH1 GCNT4 GEM GIGYF1 GIMAP2 GIPR GJB3 GJB5 GLI4 GLRX GLUD1 GMNC GMPR GNB4 GNG11 GOLGA6L10 GOLGA6L9 GOLGA8A GOLGA8B GOLT1A GP1BA GPAT3 GPR180 GRIN3B GRIP2 GRK5 GRM7 GRM8 GSDMA GSDME GSTO1 GTPBP1 GTPBP2 GTPBP3 GUK1 GVQW3 H1-3 H2AC18 H2AC19 H2BC21 H3-3B HAGHL HAUS5 HAX1 HBEGF HCN3 HDAC10 HDAC9 HDX HELZ2 HERC5 HERC6 HEXD HHATL HIGD1A HIRA HK2 HKDC1 HLA-A HLA-B HLA-E HLA-G HM13 HMCN2 HMGA2 HMGCR HMGCS1 HMMR HMOX2 HPX HR HS3ST1 HS3ST6 HSBP1 HSD17B7 HSF4 HSH2D HSP90B1 HSPA5 HTR2B HTR7 HYOU1 ID1 ID2 ID3 IDO1 IER3 IFI16 IFI27 IFI35 IFI44 IFI44L IFI6 IFIH1 IFIT1B IFIT2 IFIT3 IFIT5 IFITM1 IFITM10 IFITM2 IFITM3 IFNB1 IFNGR1 IFNL1 IFNL2 IFNL3 IGFBP1 IGFBP4 IGFBP6 IGFBPL1 IL11 IL15RA IL16 IL17C IL18BP IL18R1 IL19 IL1A IL1R2 IL1RN IL20RB IL22RA1 IL32 IL33R IL4I1 IL7 IL7R ING5 INHBA INO80B INPP5E INPPL1 INSIG1 INTS3 IQCN IQSEC1 IQSEC3 IRAK2 IRF1 IRF7 ISG15 ISG20 ISM1 ITGA1 ITGA3 ITGA5 ITGA6 ITGA7 ITGB7 ITM2C ITPKA JAG1 JAG2 JMJD7 JPT1 JRK KAT2B KCNAB2 KCNC3 KCNC4 KCNJ5 KCNK1 KCNMA1 KCTD7 KHDC4 KIAA0040 KIAA2012 KIF21A KIFC2 KLF6 KLHDC7B KLHL17 KLHL36 KLK10 KLK11 KMT5C KRABD2 KRT15 KRT17 KRT18 KRT39 KRT6B KRT75 KRT8 KRTCAP2 L3MBTL1 LAG3 LAMA5 LAMB3 LAMC2 LAMP3 LAT2 LBHD1 LCN2 LDHA LDLR LENG8 LFNG LGALS3BP LGALS9 LGI3 LGMN LIFR LIME1 LIPA LIPG LMAN2 LMNTD2 LMO2 LMTK1 LPAR1 LPIN1 LPIN3 LRFN4 LRIG1 LRRC14 LRRC3 LRRC37B LRRC59 LRRC74B LSM3 LSR LUM LY6E LYAR LYPLA1 LYSMD2 LZTR1 LZTS1 MAFF MAMDC4 MAMSTR MAN2A2 MAN2C1 MANF MAP3K12 MAPK15 MAPK6 MAPK8IP2 MAPK8IP3 MARCKSL1 MARS1 MASTL MAT1A MCF2L MCFD2 MCL1 MCTP1 MCUB MDFI MDK MFAP5 MFSD2A MGAT3 MIB2 MICALL2 MICB MLKL MMP28 MNMIP1 MORN3 MPDU1 MPEG1 MRNIP MRPL17 MRPL32 MRPS6 MSMO1 MSN MST1 MST1R MT1E MT1M MT1X MT2A MTA1 MTCL1 MTERF2 MTHFD2 MTURN MUC5AC MVD MX1 MX2 MXRA8 MYCBPAP MYD88 MYH7B MYL12B MYL5 MYL6 MYO15A MYPN MZF1 N4BP1 NAMPT NAPA NBEAL2 NBN NBPF11 NBPF12 NCOA7 NDUFA9 NECTIN2 NEIL1 NEK2 NEK5 NEK7 NENF NEXN NFATC4 NFE2L3 NINL NISCH NKTR NLRC3 NLRC5 NME1 NMI NMUR2 NNMT NOD2 NOP10 NOS2 NOX1 NOXA1 NPBWR1 NPEPL1 NPFFR2 NPIPB3 NPIPB4 NPR2 NR6A1 NRBP2 NRIP2 NSDHL NSUN7 NT5C3A NT5DC3 NT5E NTN5 NUB1 NUDCD1 NUMBL NUPR1 NWD2 NXF1 NXF2 NYNRIN OAS1 OAS2 OAS3 OASL OBSCN OBSL1 OCIAD2 ODC1 OGFOD2 OGFR OLFML2A ONECUT2 OPTN OSBPL6 OSBPL7 OSMR OTUD3 OVGP1 OXTR P2RY6 PABPC1L PAG1 PAN2 PAPLN PARD6G PARP10 PARP12 PARP14 PARP8 PARP9 PAX5 PCBD2 PCDH17 PCED1A PCGF5 PCK2 PCMTD2 PCOLCE PCSK4 PDCD1LG2 PDCD6 PDE3A PDE4D PDIA6 PDLIM7 PDZK1IP1 PFKFB4 PFN1 PGBD4 PGGHG PHF11 PHGDH PHLDA1 PHLDA2 PHLDB1 PHLPP2 PI3 PI4K2B PIDD1 PIGH PIGL PIK3AP1 PILRA PILRB PITPNC1 PKD1 PLA2G3 PLA2G4B PLA2G6 PLAAT2 PLCH2 PLCL1 PLEK2 PLEKHA4 PLEKHG1 PLEKHG4 PLEKHO1 PLGRKT PLIN1 PLIN4 PLIN5 PLSCR1 PLSCR2 PLXNB3 PMAIP1 PML PMP22 PNISR PNPLA2 PNPLA7 PNPT1 POC1A POLN POMP POU2AF1 PPA1 PPARG PPIB PPM1K PPP1R3E PPP2R2A PPP2R3B PRDX4 PRELID1 PRICKLE2 PRKD2 PROCR PROS1 PRRT2 PRRX2 PRX PSAT1 PSMA4 PSMA5 PSMA6 PSMB1 PSMB10 PSMB3 PSMB9 PSMC3 PSMD14 PSME1 PSME2 PTAFR PTBP2 PTCH2 PTGS2 PTK2B PTOV1 PTPRE PTPRH PTPRM PTPRR PWWP3A QKI QRICH2 R3HDM2 RAB32 RAB8A RABGAP1L RABL2A RAC2 RAD9A RAET1L RALGDS RASD1 RASGRP3 RBCK1 RBM20 RBM4 RBM6 RBP5 RDH11 REM2 RGS20 RHBDF2 RHBDL1 RHCG RHOD RHPN1 RIMS1 RIPK2 RNF114 RNF19B RNF208 RNF213 RNF215 RP1 RP2 RPAP2 RPL22L1 RPL27 RPL38 RPL39 RPL9 RPP14 RPS26 RPS27 RPS3A RSAD2 RSRP1 RTKN2 RTP4 RUFY4 S100A10 S100A14 S100A16 S100A2 S100A6 S100P S1PR2 SAMD9 SAMD9L SARM1 SAT1 SCAI SCARB2 SCARF2 SCART1 SCD SCLT1 SCN11A SCNN1D SCX SDF2L1 SDR16C5 SDR42E2 SEC31B SELENOK SELENOS SELENOT SELL SEMA4G SEMA6C SEMA7A SERPINB1 SERPINB8 SERPINB9 SERPINE1 SERPINE2 SERPING1 SERTAD1 SERTM2 SEZ6 SFN SGSM2 SGSM3 SH2B1 SH3PXD2A SH3TC1 SHFL SHISA5 SIAH3 SIDT1 SIRAL2 SIRPB2 SIX5 SLC13A5 SLC15A3 SLC16A1 SLC16A3 SLC16A4 SLC18B1 SLC25A25 SLC25A27 SLC25A28 SLC25A29 SLC25A36 SLC26A2 SLC26A4 SLC2A11 SLC2A3 SLC2A6 SLC34A3 SLC43A1 SLC52A1 SLC5A9 SLC6A14 SLC6A8 SLC7A11 SLC7A5 SLC9A3 SLC9A5 SLCO2A1 SLFN11 SLFN12 SLFN5 SLPI SLURP2 SMCHD1 SMOX SNED1 SNX6 SOCS1 SOCS3 SP100 SP110 SP140L SPACA4 SPACA6 SPAG17 SPATS2L SPEG SPHK1 SPIN3 SPIRE2 SPPL2B SPRED1 SPRED2 SPRED3 SPRY2 SPRY4 SQLE SQOR SRCIN1 SRGAP3 SRMS SRPK3 SSR3 SSR4 ST3GAL3 ST6GALNAC6 ST8SIA6 STAC STAG3 STARD4 STARD5 STAT1 STAT2 STC1 STC2 STEAP3 STK36 STOML1 STRC STX11 STXBP6 SUB1 SULF2 SUSD3 SYNE1 SYNGAP1 SYT12 SYTL2 TAF1C TAGAP TAP1 TAP2 TARS1 TBC1D1 TBC1D10C TBC1D3L TCEANC TCIM TDRD7 TENT5A TEPSIN TFCP2L1 TFDP2 TFPI2 TGM1 THBS3 THEMIS2 THSD1 THY1 TIMP1 TLCD2 TLR2 TLR3 TM2D2 TMBIM1 TMC7 TMCC2 TMEM106A TMEM106C TMEM126A TMEM140 TMEM143 TMEM171 TMEM178A TMEM204 TMEM219 TMEM229B TMEM268 TMEM50A TMEM54 TMEM62 TMEM8B TMEM92 TMSB10 TMSB4X TMX1 TNFAIP2 TNFAIP3 TNFRSF10A TNFRSF12A TNFRSF25 TNFSF10 TNFSF13 TNFSF13B TNIP3 TNNI3 TNS2 TOR1B TP53TG5 TPM3 TPM4 TRAFD1 TRAM1 TRANK1 TRAPPC5 TREM1 TRIB1 TRIB2 TRIM14 TRIM17 TRIM21 TRIM22 TRIM25 TRIM3 TRIM38 TRIM46 TRIM5 TRIM52 TRIM66 TRIM69 TRMU TRPV1 TSPAN13 TSPAN19 TSPOAP1 TSSK6 TTC34 TTC38 TTLL3 TTLL6 TUBA1C TUBGCP6 UBALD2 UBAP1L UBASH3B UBE2L6 UBE2QL1 UBQLNL UCHL5 UCP3 UNC13D UNC79 UPP1 USP15 USP18 USP35 USP49 UVSSA UXS1 VAMP1 VASP VPS13A VWF WARS1 WBP1 WDR27 WDR73 WDR86 WDR90 WDR97 WFDC2 WNT7A XAF1 XBP1 XDH XRN1 YARS1 ZBED2 ZBP1 ZBTB37 ZC3H8 ZC3HAV1 ZCCHC2 ZDHHC11B ZDHHC14 ZDHHC8 ZFP57 ZFP62 ZFYVE26 ZGLP1 ZNF154 ZNF251 ZNF267 ZNF276 ZNF316 ZNF345 ZNF397 ZNF417 ZNF469 ZNF497 ZNF577 ZNF587 ZNF589 ZNF594 ZNF618 ZNF621 ZNF692 ZNF696 ZNF713 ZNF778 ZNF785 ZNF789 ZNF793 ZNF846 ZNF862 ZNF891 ZNFX1 ZPLD1

Column: 41467_2025_58216_MOESM9_ESM.xlsx-SD7_C_R_NS1_Med_ATF3_DEG-symbol
Genes (257): ABAT ABCA2 ADAD2 ADAMTS13 ADAMTSL3 ADAP1 ADM2 AEN AGR2 ANKFY1 APOBEC3G APOL3 AQP5 AQP7 ARHGAP33 ARHGEF33 B3GNT2 BAMBI BBS1 BCAS1 BCL2L14 BMF BMP2 BRIP1 C2CD4A C3orf38 CALM2 CAPRIN2 CARD11 CASTOR2 CCDC136 CCDC187 CCDC93 CD40 CEACAM1 CEMIP CES4A CFAP44 CFAP65 CGB7 CHST12 CIRBP CLASRP CLEC2B CLTB CNTNAP2 COL27A1 CRACR2B CRAMP1 CROCC CROCC2 CSF3 CXCL17 CYB5R5 D2HGDH DAGLA DCBLD1 DLEC1 DMD DNAAF1 DNAH10 DNAH2 DNAJA1 EHD4 EIF4E3 ELN ELOVL7 EML6 ENC1 EXD3 EXOC3L1 EXT1 F2RL1 FADS2 FBRSL1 FBXL20 FBXW10 FER1L5 FERMT1 FGFBP1 FHL2 FNDC3A FOS FOSL1 FXYD5 GABBR1 GIPR GLUD1 GOLGA6L10 GOLGA8A GRIP2 GRK5 GRM8 GSDMA GUK1 HDAC9 HDX HELZ2 HK2 HM13 HMCN2 HS3ST1 HSF4 IDI1 IFITM10 IFNL2 IL18R1 IL1RN IL32 IQSEC1 IQSEC3 IRF1 ISM1 ITGA1 ITM2C JAG1 JAG2 KCNAB2 KCNMA1 KLF6 KLHDC7B KRT18 KRT75 KRT8 LAT2 LBHD1 LCAT LDHA LENG8 LFNG LGALS9 LIPG LMNTD2 LMO2 LMTK1 LPAR1 LRRC37B LRRC59 LZTS1 MAMDC4 MAN2C1 MASTL MAVS MCUB MDFI MICALL2 MMP28 MRPL32 MT2A MVD MX2 MYCBPAP MYL6 MYO15A NAMPT NBN NBPF11 NINL NLRC5 NOS2 NPEPL1 NPR2 NRBP2 NUB1 NUPR1 OBSCN OBSL1 OSBPL7 OSMR PAG1 PAN2 PAPLN PARP10 PCBD2 PCED1A PCMTD2 PDE3A PDE4D PLAAT2 PNPLA7 PNPT1 PPIB PPP2R3B PROS1 PRRX2 PRX PSMA6 PTK2B PTPRE QRICH2 R3HDM2 RABL2A RALGDS RBM6 RHBDF2 RHBDL1 RHOD RNF208 RNF213 S100A10 S100A2 SCX SERPINE2 SEZ6 SFN SFSWAP SGSM2 SH2B1 SIRPB2 SLC16A3 SLC2A3 SLC2A6 SLCO2A1 SLURP2 SMOX SORCS2 SPEG SPPL2B SQOR SRCIN1 SRGAP3 STARD4 STAT1 SULF2 SYTL2 TBC1D10C TBC1D3L TFCP2L1 TFDP2 TGM1 TMCC2 TMEM219 TNFAIP2 TPM4 TRIB1 TRIM46 TRPV1 TSSK4 TTC38 TUBA1C TYMP UCP3 UNC13D UPP1 USP49 VASP VWF WDR73 WFDC2 XAF1 XDH ZDHHC11B ZNF267 ZNF469 ZNF618 ZNF696 ZNF862

Column: 41467_2025_58216_MOESM10_ESM.xlsx-SD8_MED_mutantNS1-symbol
Genes (1335): ABAT ABCA2 ABCA5 ABCC3 ABCC5 ABCG1 ACAP3 ACAT2 ACCS ACE2 ACHE ACKR4 ACOT7 ACP2 ACSL1 ACSL3 ACSL5 ACSS2 ADAD2 ADAMTS13 ADAMTS14 ADAMTSL3 ADAP1 ADAR ADGRE5 ADGRL1 ADM2 ADRB2 AEN AGAP4 AGBL2 AGER AGR2 AIDA AIM2 AK9 AKAP6 ALDOA ALPP ALS2CL AMPH AMT ANGPTL4 ANKFN1 ANKFY1 ANKRD1 ANKRD18A ANKRD22 ANKRD35 ANKRD36 ANKRD36B ANO8 ANO9 ANTKMT ANXA3 APBB3 APOBEC3A APOBEC3F APOBEC3G APOL1 APOL2 APOL3 APOL6 AQP5 AQP7 AREG ARF4 ARG2 ARGLU1 ARHGAP33 ARHGEF33 ARID5A ARL10 ARL14 ARL4D ARL5B ARL6IP5 ARMCX4 ARMH1 ARVCF ASB2 ASB9 ASIC1 ASIC3 ASPDH ASPG ATAT1 ATF3 ATF4 ATF5 ATG16L2 ATP10A ATP2A1 ATP6V1C2 AZI2 B2M B3GNT2 BAK1 BAMBI BARX1 BATF BATF2 BBS1 BCAS1 BCL2A1 BCL2L13 BCL2L14 BCL2L15 BCL7B BEST4 BID BIRC3 BIRC5 BIVM BLZF1 BMF BMP2 BMP3 BRCA2 BRICD5 BRIP1 BSN BST2 BTC BTN3A1 BTN3A3 C1GALT1 C1GALT1C1 C1QTNF6 C1QTNF8 C1R C21orf91 C2CD4A C2orf92 C3orf38 C4orf54 C5AR1 C5orf63 C6orf62 CACNA1A CACNA1D CACNA1I CACNB3 CAD CALM2 CALR CAPG CAPN3 CAPRIN2 CAPS2 CAPZA2 CARD11 CARD16 CARD19 CARD6 CARD9 CARNS1 CASP1 CASP10 CASP4 CASP7 CASP8 CASTOR1 CASTOR2 CATSPER2 CAV2 CBX2 CBX7 CCBE1 CCDC136 CCDC154 CCDC17 CCDC180 CCDC187 CCDC57 CCDC93 CCDC9B CCL20 CCL5 CCNA1 CCND3 CCNL2 CCNYL1 CCR1 CCR7 CCRL2 CD160 CD274 CD320 CD37 CD38 CD40 CD47 CD55 CD83 CDA CDC14A CDC6 CDHR4 CDHR5 CDK5RAP3 CDKN1A CEACAM1 CEMIP CEP126 CEP290 CEP68 CES4A CFAP100 CFAP157 CFAP43 CFAP44 CFAP65 CFAP70 CFB CFH CGAS CGB7 CHCHD2 CHKB CHMP5 CHRNA1 CHST12 CHST9 CHTF18 CKAP4 CKS1B CLASRP CLDN14 CLDN15 CLEC2B CLEC7A CLIC4 CLMP CLN8 CLTB CMPK2 CMTM4 CMTR1 CMYA5 CNIH1 CNP CNTNAP2 COL27A1 COL28A1 COL5A3 COL8A1 COLEC10 CORO1A COX6B2 CPA6 CPS1 CRACD CRACR2B CRAMP1 CROCC CROCC2 CRTC1 CSAD CSF1 CSF2 CSF3 CSRNP1 CSTB CTSC CTTNBP2 CX3CL1 CXCL10 CXCL11 CXCL17 CXCL3 CXCL5 CXCL6 CXCL8 CXCL9 CYB5R5 CYP20A1 CYP2C9 CYP2D6 CYP2J2 CYP51A1 D2HGDH DAGLA DAPK2 DAPL1 DCBLD1 DCLK3 DCST2 DDX17 DDX60 DDX60L DEFB1 DEGS1 DENND1B DHCR7 DHPS DHX58 DKK1 DLEC1 DMAC2L DMD DMPK DNAAF1 DNAH1 DNAH10 DNAH2 DNAH6 DNAH7 DNAJA1 DNAJB1 DNAJB11 DNASE1 DNHD1 DOC2A DOC2B DRAP1 DRC3 DTHD1 DUOX2 DUOXA2 DUSP2 DUSP6 DYNC2H1 DZIP1L DZIP3 EBI3 EBP ECHDC2 ECHS1 ECT2L EDDM13 EDN1 EDNRA EFCC1 EFHC1 EGFL7 EGFL8 EGLN2 EGR1 EHD1 EHD4 EIF2AK2 EIF2S2 EIF4A1 EIF4E3 EIF5A EIF6 ELMOD1 ELN ELOC ELOVL5 ELOVL6 ELOVL7 EMC7 EME2 EML6 EMP3 ENC1 ENDOD1 ENGASE EPCAM EPGN EPSTI1 ERAP2 EREG ERH ERICH3 ERP44 ERRFI1 ESM1 ESPN ETV5 ETV7 EXD3 EXOC3L1 EXT1 EZH1 F2RL1 F3 FADS2 FAM135A FAM13C FAM193B FAM227A FAM241A FAM89A FAS FBRSL1 FBXL16 FBXL18 FBXL20 FBXO6 FBXW10 FDFT1 FDPS FER1L5 FERMT1 FGD2 FGF17 FGF2 FGFBP1 FHL2 FITM2 FKBP5 FLG FLOT1 FLRT1 FLT1 FMO4 FNDC11 FNDC3A FOS FOSL1 FOXA2 FOXO3B FOXO4 FRAT1 FRMD3 FSD2 FXYD5 FYTTD1 GABARAP GABBR1 GABPB2 GABRE GAN GARS1 GATD1 GBP1 GBP2 GBP3 GBP4 GBP5 GCA GCH1 GCNT4 GEM GIGYF1 GIMAP2 GIPR GJB3 GJB4 GJB5 GLI4 GLRX GLUD1 GMNC GMPR GNB4 GNG11 GOLGA6L10 GOLGA6L9 GOLGA8A GOLGA8B GOLT1A GP1BA GPAT3 GPATCH11 GPR180 GPR61 GRIN3B GRIP2 GRK5 GRM7 GRM8 GSDMA GSDME GSTO1 GTPBP1 GTPBP2 GTPBP3 GUK1 GVQW3 H1-3 H2AC16 H2AC18 H2AC6 H2BC10 H2BC11 H2BC12 H2BC13 H2BC17 H2BC21 H2BC3 H2BC6 H2BC7 H3C12 H3C3 H3C7 H3C8 H4C11 H4C12 H4C9 HAGHL HAUS5 HAX1 HBEGF HCN3 HDAC10 HDAC9 HDX HELZ2 HERC5 HERC6 HEXD HHATL HIGD1A HIRA HK2 HKDC1 HLA-A HLA-B HLA-C HLA-E HLA-F HLA-G HM13 HMCN2 HMGA2 HMGCR HMGCS1 HMMR HMOX2 HPX HR HS3ST1 HS3ST6 HSBP1 HSD17B7 HSF4 HSH2D HSP90B1 HSPA5 HSPE1 HTR2B HTR7 HYAL1 HYOU1 HYPK ID1 ID2 ID3 IDI1 IDO1 IER3 IFI16 IFI27 IFI35 IFI44 IFI44L IFI6 IFIH1 IFIT1 IFIT1B IFIT2 IFIT3 IFIT5 IFITM1 IFITM10 IFITM2 IFITM3 IFNB1 IFNGR1 IFNL1 IFNL2 IFNL3 IGFBP1 IGFBP4 IGFBP6 IGFBPL1 IL11 IL15RA IL16 IL17C IL18BP IL18R1 IL19 IL1A IL1R2 IL1RN IL20RB IL22RA1 IL32 IL33R IL4I1 IL7 IL7R ING5 INHBA INO80B INO80C INO80E INPP5E INPPL1 INSIG1 INTS3 IQCN IQSEC1 IQSEC3 IRAK2 IRF1 IRF7 ISG15 ISG20 ISM1 ITGA1 ITGA3 ITGA5 ITGA6 ITGA7 ITGB7 ITM2C ITPKA JAG1 JAG2 JMJD7 JPT1 JRK KAT2B KCNAB2 KCNC3 KCNC4 KCNJ5 KCNK1 KCNMA1 KCTD7 KHDC4 KIAA0040 KIAA2012 KIF21A KIFC2 KLF6 KLHDC7B KLHL17 KLHL36 KLK10 KLK11 KMT5C KRABD2 KRT15 KRT17 KRT18 KRT39 KRT6B KRT75 KRT8 KRTCAP2 L3HYPDH L3MBTL1 LAG3 LAMA5 LAMB3 LAMC2 LAMP3 LAP3 LAT2 LBHD1 LCAT LCN2 LDHA LDLR LENG8 LFNG LGALS3BP LGALS9 LGI3 LGMN LIFR LIME1 LIPA LIPG LMAN2 LMNTD2 LMO2 LMTK1 LPAR1 LPIN1 LPIN3 LRFN4 LRIG1 LRRC14 LRRC3 LRRC37B LRRC59 LRRC74B LSM3 LSR LUM LY6E LY6G5B LYAR LYPLA1 LYSMD2 LZTR1 LZTS1 MAD2L1BP MAFF MAMDC4 MAMSTR MAN2A2 MAN2C1 MANF MAP3K12 MAPK15 MAPK6 MAPK8IP2 MAPK8IP3 MARCKSL1 MARS1 MASP2 MASTL MAT1A MCF2L MCFD2 MCL1 MCTP1 MCUB MDFI MFAP5 MFSD2A MGAT3 MIB2 MICALL2 MICB MLKL MMP28 MNMIP1 MOB3C MORN3 MPDU1 MPEG1 MRI1 MRNIP MRPL17 MRPL32 MRPS6 MSMO1 MSN MST1 MST1R MT1E MT1M MT1X MT2A MTA1 MTCL1 MTERF2 MTHFD2 MTURN MUC5AC MVD MX1 MX2 MXRA8 MYCBPAP MYD88 MYDGF MYH7B MYL12A MYL12B MYL5 MYL6 MYO15A MYPN MZF1 N4BP1 NAMPT NAPA NBEAL2 NBN NBPF11 NBPF12 NCOA7 NDUFA9 NECTIN2 NEIL1 NEK2 NEK5 NEK7 NENF NEXN NFATC4 NFE2L3 NINL NISCH NKTR NLRC3 NLRC5 NME1 NMI NMUR2 NNAT NNMT NOCT NOD2 NOP10 NOS2 NOX1 NOXA1 NPBWR1 NPEPL1 NPFFR2 NPIPB3 NPIPB4 NPR2 NR6A1 NRBP2 NRIP2 NSDHL NSUN7 NT5C3A NT5DC3 NT5E NTN5 NUB1 NUDCD1 NUMBL NUPR1 NWD2 NXF1 NXF2 NYNRIN OAS1 OAS2 OAS3 OASL OBSCN OBSL1 OCIAD2 OGFOD2 OGFR OLFML2A ONECUT2 OPTN OSBPL6 OSBPL7 OSMR OTUD3 OVGP1 OXTR P2RY6 PABPC1L PAG1 PAN2 PAPLN PARD6G PARP10 PARP12 PARP14 PARP8 PARP9 PAX5 PAXBP1 PCBD2 PCDH17 PCED1A PCGF5 PCK2 PCMTD2 PCOLCE PCSK4 PDCD1LG2 PDCD6 PDE3A PDE4D PDIA3 PDIA6 PDLIM7 PDZK1IP1 PFKFB4 PGBD4 PGGHG PHF11 PHGDH PHLDA1 PHLDA2 PHLDB1 PHLPP2 PI3 PI4K2B PIDD1 PIGH PIGL PIK3AP1 PILRA PITPNC1 PKD1 PLA2G3 PLA2G4B PLA2G6 PLAAT2 PLCH2 PLCL1 PLEK2 PLEKHA4 PLEKHG1 PLEKHG4 PLEKHO1 PLGRKT PLIN1 PLIN4 PLIN5 PLSCR1 PLSCR2 PLXNB3 PMAIP1 PML PMP22 PNISR PNPLA2 PNPLA7 PNPT1 POC1A POLN POMP POU2AF1 PPA1 PPARG PPIB PPM1K PPP2R2A PPP2R3B PRDX4 PRELID1 PRICKLE2 PRKD2 PROCR PROS1 PRRX2 PRX PSAT1 PSMA4 PSMA5 PSMA6 PSMB1 PSMB3 PSMB8 PSMB9 PSMC3 PSMD14 PSME1 PSME2 PTAFR PTBP2 PTCH2 PTGS2 PTK2B PTOV1 PTPRE PTPRH PTPRM PTPRR PWWP3A QKI QRICH2 R3HDM2 RAB32 RAB8A RABGAP1L RABL2A RAC2 RAD9A RAET1L RALGDS RASD1 RASGRP3 RBCK1 RBM11 RBM20 RBM4 RBM6 RBP5 RDH11 REM2 RGS20 RHBDF2 RHCG RHOC RHOD RHPN1 RIMS1 RIPK2 RMI2 RNF114 RNF19B RNF207 RNF208 RNF213 RNF215 RNPC3 ROBO4 RP1 RP2 RPAP2 RPL22L1 RPL27 RPL35 RPL36AL RPL38 RPL39 RPL9 RPLP2 RPP14 RPS26 RPS27 RPS3A RSAD2 RSRP1 RTKN2 RTL8B RTP4 RUFY4 S100A10 S100A14 S100A16 S100A2 S100A6 S100P S1PR2 SAMD9 SAMD9L SARM1 SAT1 SCAI SCARB2 SCARF2 SCART1 SCD SCLT1 SCN11A SCNN1D SCX SDF2L1 SDR16C5 SDR39U1 SDR42E2 SEC31B SELENOF SELENOK SELENOS SELENOT SELL SEMA4G SEMA6C SEMA7A SERPINB1 SERPINB8 SERPINB9 SERPINE1 SERPINE2 SERPING1 SERTAD1 SERTM2 SEZ6 SFN SGSM2 SGSM3 SH2B1 SH3PXD2A SH3TC1 SHFL SHISA5 SIAH3 SIDT1 SIRAL2 SIRPB2 SLC13A5 SLC15A3 SLC16A1 SLC16A3 SLC16A4 SLC18B1 SLC25A25 SLC25A27 SLC25A28 SLC25A29 SLC25A30 SLC25A36 SLC26A1 SLC26A2 SLC26A4 SLC2A11 SLC2A3 SLC2A6 SLC34A3 SLC43A1 SLC52A1 SLC5A9 SLC6A14 SLC6A8 SLC7A11 SLC7A5 SLC9A3 SLC9A5 SLCO2A1 SLFN11 SLFN12 SLFN5 SLPI SLURP2 SMCHD1 SMOX SMS SNED1 SNX6 SOCS1 SOCS3 SP100 SP110 SP140L SPACA4 SPACA6 SPAG17 SPATS2L SPEG SPHK1 SPIN3 SPIRE2 SPPL2B SPRED1 SPRED2 SPRED3 SPRY2 SPRY4 SQLE SQOR SRCIN1 SRGAP3 SRMS SRPK3 SSR3 SSR4 ST3GAL3 ST6GALNAC6 ST8SIA6 STAC STAG3 STARD4 STARD5 STAT1 STAT2 STC1 STC2 STEAP3 STK36 STOML1 STRC STX11 STXBP6 SUB1 SULF2 SUSD3 SYNE1 SYNGAP1 SYT12 SYTL2 TAF1C TAGAP TAP1 TAP2 TARS1 TAS1R3 TBC1D1 TBC1D10C TBC1D3L TCEANC TCIM TDRD7 TENT5A TEPSIN TFCP2L1 TFDP2 TFPI2 TGM1 THBS3 THEMIS2 THSD1 THY1 TIMP1 TLCD2 TLR2 TLR3 TM2D2 TMBIM1 TMC7 TMCC2 TMED5 TMEM106A TMEM106C TMEM126A TMEM140 TMEM143 TMEM171 TMEM178A TMEM198 TMEM204 TMEM219 TMEM229B TMEM268 TMEM50A TMEM54 TMEM62 TMEM8B TMEM92 TMEM97 TMSB10 TMSB4X TMX1 TNFAIP2 TNFAIP3 TNFRSF10A TNFRSF25 TNFSF10 TNFSF13 TNFSF13B TNIP3 TNNI3 TNS2 TOR1B TP53TG5 TPM3 TPM4 TRAFD1 TRAM1 TRANK1 TRAPPC5 TREM1 TRIB1 TRIB2 TRIM14 TRIM17 TRIM21 TRIM22 TRIM25 TRIM3 TRIM38 TRIM46 TRIM5 TRIM52 TRIM66 TRIM69 TRMU TRPV1 TSPAN13 TSPAN19 TSPOAP1 TSSK4 TSSK6 TTC14 TTC34 TTC38 TTLL3 TTLL6 TUBA1C TUBB6 TUBGCP6 TYMP UBALD2 UBAP1L UBASH3B UBE2L6 UBE2QL1 UBQLNL UCHL5 UCP3 UNC13D UNC79 UPP1 USP15 USP18 USP35 USP49 UVSSA UXS1 VAMP1 VASP VPS13A VWF WARS1 WBP1 WDR27 WDR73 WDR86 WDR90 WDR97 WFDC2 WNT7A XAF1 XBP1 XDH XRN1 YARS1 YJEFN3 ZBED2 ZBP1 ZC3H8 ZC3HAV1 ZCCHC2 ZDHHC11B ZDHHC14 ZDHHC8 ZFP57 ZFP62 ZFYVE26 ZGLP1 ZNF154 ZNF251 ZNF267 ZNF276 ZNF316 ZNF345 ZNF397 ZNF417 ZNF469 ZNF497 ZNF577 ZNF587 ZNF589 ZNF594 ZNF618 ZNF620 ZNF621 ZNF692 ZNF696 ZNF713 ZNF778 ZNF785 ZNF789 ZNF793 ZNF8 ZNF846 ZNF862 ZNF891 ZNFX1 ZPLD1

Column: 41467_2025_58216_MOESM14_ESM.xlsx-Figure_4F-TF
Genes (10): ATF3 FOSL1 IRF1 JUN KLF6 KLF9 MAFF RELA SMAD3 STAT1
